Paper: PMC9279036
Source: Rummagene, which extracts columns of genes from supplementary tables. Genes are given as human symbols even where the study used another organism, and not in the table's order.

Column: JO2022-4202439.nxml--Gene
Caption: of cDNA, and 17 µL of H2O. The primer sequence details are shown in **Table 1**  Primers used for RT-PCRPCNACCND1MKI67CTNNB1SlugSnailCDH2ACTA2
Genes (6): MKI67, CTNNB1, CCND1, ACTA2, PCNA, CDH2
